Source: Rummagene, which extracts columns of genes from supplementary tables. Genes are given as human symbols even where the study used another organism, and not in the table's order.

Genes (1609): AACS, AAK1, AARSD1, ABAT, ABCB1, ABCB7, ABHD10, ACAD11, ACAD8, ACADSB, ACE, ACOX2, ACP2, ACSF2, ACSS2, ACTB, ACTR10, ACTR5, ACY1, ADAM10, ADAMTSL1, ADAMTSL4, ADPRS, AEBP1, AFDN, AFF1, AFF4, AFG2A, AGFG1, AGK, AGO1, AGPAT1, AGPAT3, AGPS, AGRN, AHCY, AHR, AIFM3, AIMP1, AK1, AKAP11, AKAP8L, AKAP9, AKNAD1, AKR1C1, AKT1, AKT1S1, ALDH1A1, ALDH1B1, ALDH1L1, ALDH4A1, ALDH6A1, ALDH9A1, ALDOB, ALDOC, ALKBH5, ALOX12B, ANAPC7, ANGPTL2, ANK1, ANP32B, ANTXR2, ANXA1, ANXA5, ANXA6, ANXA7, AOC3, AP1S2, AP2A2, APLP2, APOB, APOC2, APOC3, APOM, APOOL, APP, ARAF, ARFIP1, ARG1, ARHGAP21, ARHGAP35, ARHGAP45, ARHGDIA, ARIH2, ARK2N, ARL6IP1, ARL6IP6, ARMC6, ARMC8, ARMC9, ARPC3, ARRB1, ART4, ASAH1, ASAP3, ASB5, ASF1B, ASL, ASPSCR1, ASS1, ATAD1, ATG4B, ATG7, ATP11B, ATP13A1, ATP2C1, ATP5F1A, ATP5F1B, ATP5F1C, ATP5IF1, ATP5ME, ATP5MF, ATP5MK, ATP6V0C, ATP6V0D1, ATP6V1A, ATPAF1, ATXN10, AUP1, AVEN, B4GALT1, BAG2, BANF1, BCAM, BCAS2, BCAT2, BCCIP, BCKDHA, BCL10, BCL2L1, BCS1L, BDH2, BGN, BHMT, BID, BIN1, BIRC6, BLVRB, BNIP3, BOD1L1, BOLA2, BPGM, BPHL, BRCC3, BRF1, BSDC1, BTAF1, BTBD2, BTF3, BUD23, C12orf57, C19orf25, C19orf67, C1GALT1, C1QTNF3, C1R, C1S, C3orf38, C5, C5orf24, C6orf120, C6orf163, C8B, CACNA2D1, CALM3, CALR, CAMSAP2, CANT1, CAPG, CARD19, CASK, CASP1, CAST, CAV1, CAVIN1, CBFB, CBL, CBLB, CBX1, CC2D1B, CCBE1, CCDC146, CCDC6, CCDC80, CCDC86, CCDC88A, CCDC9, CCT6A, CCZ1, CD2AP, CD46, CDC16, CDC42BPA, CDC42EP3, CDH13, CDH2, CDH6, CDK11B, CDK2, CDK5RAP3, CDK6, CDKN2A, CDKN2AIP, CDO1, CDS2, CDV3, CELF1, CEMIP, CEP131, CEP162, CEP41, CERT1, CFAP100, CFAP20, CFB, CFL1, CFP, CHCHD7, CHERP, CHLSN, CHM, CHMP1A, CHMP1B, CHMP2A, CHMP4B, CHN1, CHPF2, CHRAC1, CHUK, CIAO2B, CIAPIN1, CIRBP, CISD1, CISD2, CKB, CLCC1, CLEC11A, CLIC1, CLK3, CLNS1A, CLPTM1, CLPTM1L, CLPX, CLTB, CLU, CLUH, CMAS, CMPK1, CMSS1, CNIH4, CNOT1, CNOT10, CNOT7, CNPY4, CNTNAP2, COG4, COG7, COL12A1, COL18A1, COL1A1, COL1A2, COL3A1, COL4A1, COL5A1, COL5A2, COL6A1, COL6A2, COL6A3, COLEC10, COMMD3, COPS5, COQ8B, CORO1A, CORO1C, CORO2B, CORO7, COX15, COX4I1, COX6A1, COX6C, COX8A, COXFA4, CPA6, CPNE4, CPPED1, CPXM2, CRIM1, CRKL, CRNKL1, CROCC2, CRYAB, CRYBG1, CSNK1A1, CSNK2A1, CSPG4, CST3, CTBP1, CTHRC1, CTPS2, CTSA, CTSL, CTTN, CUL4A, CUL5, CUL7, CUTA, CXCL12, CYB561D2, CYB5A, CYBC1, CYCS, CYRIB, DAG1, DAP, DAXX, DAZAP1, DCAKD, DCD, DCHS1, DCHS2, DCK, DCN, DCTN3, DCUN1D1, DDAH1, DDAH2, DDB2, DDI2, DDOST, DDRGK1, DDX19B, DDX47, DDX56, DECR2, DEGS1, DEK, DENR, DHCR24, DHCR7, DHPS, DHRS7, DIABLO, DIAPH2, DIMT1, DIP2A, DIPK1A, DKK1, DKK3, DLG5, DMBT1, DNAAF5, DNAH3, DNAJA1, DNAJA3, DNAJB1, DNAJC1, DNAJC11, DNAJC21, DNAJC25, DNAJC5, DNM1, DOCK1, DOCK10, DOCK5, DOK6, DOLPP1, DPH5, DPH7, DPM3, DRC3, DSP, DTD1, DTNBP1, DUSP23, DVL3, DYNLL1, ECM1, EDIL3, EEF1D, EEF1E1, EEFSEC, EFEMP1, EFEMP2, EFNB1, EHBP1, EHBP1L1, EHD3, EHHADH, EHMT1, EIF1, EIF1AD, EIF2AK4, EIF2B1, EIF2B3, EIF3K, EIF5A, EIF6, ELAVL3, ELMOD2, ELOF1, ELP1, ELP3, EMC3, EMC4, EMG1, EMILIN1, EML2, EML3, ENO1, ENSA, ENY2, EPB41, EPB41L1, EPG5, EPHA4, EPHB2, EPHB4, EPM2AIP1, EPN1, EPS8L2, ERCC1, ESD, ESYT2, ETFDH, EXD2, EXOC6B, EXOSC1, EXOSC2, EXOSC7, EZR, F10, F13A1, F9, FABP1, FADD, FAHD1, FAHD2A, FAM114A2, FAM120B, FAM162A, FAM177A1, FAM219B, FAM76A, FAP, FARP1, FAS, FASTKD4, FASTKD5, FATE1, FBLIM1, FBLN1, FBN1, FBN2, FBXL18, FBXO25, FCGBP, FCHSD1, FDFT1, FGD5, FGFR1, FH, FHIP2A, FHL2, FHL3, FHOD1, FIP1L1, FIS1, FKBP15, FKBP3, FKBP7, FKBP8, FN1, FN3K, FNDC3B, FOXK1, FRMD4A, FST, FSTL1, FTH1, FTL, FUCA2, FUNDC2, FYCO1, GAA, GABPA, GADD45GIP1, GALK1, GALNT6, GALNTL5, GAMT, GAPVD1, GAR1, GAS6, GATD3, GCC1, GCLC, GDI2, GEM, GEMIN8, GET4, GFM2, GGA1, GGA2, GIPC1, GLIPR1, GLIPR2, GLRX3, GLT8D2, GMFB, GMPPA, GNAI1, GNAI2, GNAQ, GNB1L, GNG11, GNL1, GOLGA5, GOLGA8T, GOLIM4, GOLM1, GOLPH3, GON7, GORASP2, GPC1, GPC6, GPD1L, GPHN, GPKOW, GPN1, GPN3, GPNMB, GPR107, GPRIN1, GPX3, GREM2, GRHPR, GRK3, GSK3A, GSK3B, GSKIP, GSPT2, GSTA2, GSTO1, GSTT2B, GTF2E2, GTF2H2C, GTPBP1, GTPBP4, GTPBP6, GUK1, GULP1, H1-0, H1-1, H1-3, H1-5, H2AC7, H2AX, H4C1, H6PD, HABP2, HACL2, HAGH, HAPLN1, HARS1, HCCS, HDAC2, HDAC3, HDDC2, HDGF, HDGFL3, HDHD2, HDLBP, HECTD3, HEG1, HGD, HGF, HIBADH, HIVEP1, HLA-B, HMGA1, HMGB1, HMGB2, HMGCL, HMGCS1, HMGN4, HMOX1, HNRNPAB, HNRNPC, HNRNPD, HNRNPU, HNRNPUL2, HPD, HPR, HPX, HSD17B11, HSP90B1, HSPA4L, HSPE1, HSPG2, HTATIP2, HTATSF1, HTRA1, HTRA3, HYI, HYPK, IBA57, IBTK, ICAM1, ICMT, IFIT1, IFT25, IFT27, IGF1R, IGF2, IGF2BP2, IGFALS, IGFBP2, IGFBP3, IGFBP4, IGFBP5, IGFBP6, IGFBP7, IGSF8, IKBKB, IL1RAP, IL6ST, ILF2, INPP4A, INPPL1, INTS13, INTS7, IPO13, IPO4, IPO8, IQSEC1, IRAK3, IRF2BP1, IRF2BP2, IRF2BPL, IRF3, IRGQ, IRS2, ISCU, ISYNA1, ITGA1, ITGA11, ITGA2, ITGA4, ITGA5, ITGA6, ITGB3, ITGB5, ITGBL1, ITPA, ITPRID2, JAK1, JPT1, JTB, JUN, JUP, KALRN, KCMF1, KCTD21, KCTD9, KDM3B, KEAP1, KHDRBS1, KHDRBS3, KIAA1143, KIAA1217, KIF13B, KIF23, KIRREL1, KLKB1, KPNA3, KRIT1, KTI12, KYAT1, KYNU, L2HGDH, LACTB, LAGE3, LAMA4, LAMB1, LAMB2, LAMC1, LAMTOR1, LAMTOR5, LANCL2, LARP4, LARP7, LAS1L, LBH, LBR, LENG8, LGALS3BP, LGALSL, LIG1, LIMD1, LMBRD1, LMF2, LMX1B, LOX, LOXL1, LOXL2, LPAR1, LPP, LRCH3, LRP11, LRPPRC, LRRC59, LSM12, LSM14B, LSM2, LSM3, LTBP1, LTBP2, LUC7L2, LUC7L3, LZTS1, LZTS2, MACROH2A2, MAGOH, MAIP1, MAK16, MALT1, MAMDC2, MAN1A1, MAN1B1, MAN2B1, MAP2K4, MAP4K4, MAP4K5, MAPK14, MARCKS, MASP1, MAST3, MAT1A, MAT2B, MATN4, MBNL1, MCCC1, MCCC2, MCFD2, MCM3AP, MCU, MDH2, MDK, ME1, ME2, MEA1, MED24, MED27, MED4, MEN1, METTL1, METTL13, METTL2B, MFAP2, MFF, MFGE8, MFSD1, MFSD6, MGARP, MGAT2, MICALL2, MICU2, MIEF1, MIF, MIPEP, MIPOL1, MIX23, MKI67, MLLT1, MLST8, MMGT1, MMP2, MMS19, MOCS2, MON2, MORC2, MORC4, MPDZ, MPG, MRC2, MRGPRF, MRM3, MRPL1, MRPL12, MRPL17, MRPL21, MRPL22, MRPL23, MRPL27, MRPL28, MRPL4, MRPL40, MRPL45, MRPL51, MRPL53, MRPL58, MRPS2, MRPS24, MRPS28, MRPS30, MRPS33, MRPS34, MSH6, MSI2, MSRA, MT-ATP8, MTAP, MTHFD1L, MTHFS, MTIF2, MTX1, MTX2, MXRA5, MYADM, MYBBP1A, MYDGF, MYEF2, MYH14, MYH7, MYL12A, MYL6, MYL6B, MYL9, MYO10, MZT2A, NAA10, NACA, NADK2, NADSYN1, NAPRT, NAXE, NBAS, NCAM1, NCAPD2, NCDN, NCOA7, NCSTN, NDC1, NDRG1, NDUFA10, NDUFA7, NDUFAF3, NDUFB10, NDUFB3, NDUFB8, NDUFB9, NDUFS3, NDUFS4, NDUFS6, NDUFS7, NDUFV2, NECTIN3, NEDD4, NEDD4L, NELFCD, NELFE, NENF, NEO1, NFASC, NFATC4, NFIX, NFKB1, NFX1, NGDN, NHLRC2, NID1, NID2, NIFK, NIP7, NME1, NME3, NMI, NMRAL1, NOAZFP, NOP2, NOTCH3, NPC1, NPR2, NPTX1, NQO1, NRBF2, NRBP1, NRBP2, NRG1, NRM, NRP1, NRP2, NSUN5, NT5C, NT5C2, NT5DC1, NT5DC2, NT5DC3, NT5E, NTAN1, NTM, NTMT1, NUBP2, NUCB1, NUCKS1, NUCLEOLIN, NUDCD3, NUDT11, NUDT12, NUDT16, NUDT21, NUF2, NUFIP2, NUMBL, NUP205, NUP85, OAS2, OAT, OBSL1, OGFR, OLA1, OLFML3, OMD, OS9, OSBPL11, OSBPL2, OSBPL9, OSTF1, OTUD4, OVCA2, P3H2, P4HA2, P4HB, P4HTM, PAAF1, PAFAH1B3, PAK1IP1, PALS1, PAM16, PAPOLG, PARD3, PARP8, PARP9, PARVA, PARVB, PATL1, PC, PCBD1, PCBP1, PCDH15, PCDHB11, PCDHGC3, PCOLCE, PCYOX1, PCYT2, PDAP1, PDCD11, PDCD5, PDE4DIP, PDHX, PDIA3, PDLIM7, PDPR, PDRG1, PDS5A, PDXP, PEG10, PELO, PELP1, PENK, PER1, PEX16, PEX19, PEX6, PFDN2, PFDN4, PFN1, PGM1, PGRMC2, PHACTR2, PHB1, PHF11, PHF5A, PHLDA1, PHLDA3, PHLDB2, PI4KA, PIEZO1, PIGG, PIGS, PIGU, PIH1D1, PIK3CA, PIK3R2, PIK3R4, PIP4K2A, PIP4K2C, PKD2, PKLR, PLAU, PLBD2, PLCD1, PLP2, PLRG1, PLSCR3, PLXNA1, PLXNB3, PMVK, POGLUT3, POLDIP3, POLE3, POLR1C, POLR1D, POLR1F, POLR1G, POLR2C, POP7, POR, PPA2, PPFIBP1, PPIA, PPIB, PPIE, PPIL3, PPM1A, PPM1F, PPOX, PPP1R8, PPP2CB, PPP2R5A, PPP2R5B, PPP2R5E, PPP4C, PPP4R1, PPP6R3, PPT1, PPWD1, PRAF2, PRCP, PRDM2, PRDX1, PRDX2, PRDX3, PREB, PREPL, PRKCI, PRP4K, PRPF39, PRPS1, PRPSAP1, PRPSAP2, PRRC2A, PRRC2C, PRSS23, PRTFDC1, PRXL2B, PSMB8, PSMD11, PSMD7, PSMD8, PSME3IP1, PSME4, PSTPIP2, PTAR1, PTCD3, PTGER4, PTGES2, PTGS1, PTK7, PTMA, PTN, PTPN13, PTPN23, PTPRS, PTRH1, PTRHD1, PTS, PTX3, PUM2, PURB, PXDN, PYCARD, PYCR2, PYCR3, PYURF, QDPR, QNG1, QPRT, QSOX1, QSOX2, QTRT2, RAB12, RAB1B, RAB27A, RAB2A, RAB2B, RAB31, RAB3B, RAB3D, RAB3GAP2, RAB5A, RAB5C, RABEPK, RABGAP1L, RABL6, RACK1, RALA, RALGAPA1, RANBP9, RAP2C, RASAL2, RBBP4, RBFOX1, RBM17, RBM19, RBM27, RBM42, RBM6, RBMS2, RBMS3, RBMX, RBMXL1, RBP4, RCC1L, RCL1, RCN1, RCOR1, RDH14, REEP4, RELN, REPIN1, REPS1, RETREG2, RETREG3, REXO2, RFC4, RGL2, RGMB, RGN, RGPD3, RGS17, RGSL1, RHEB, RHOC, RIDA, RING1, RIOK3, RIPOR1, RNF121, RNF185, RNF214, RNF31, RNPS1, RO60, ROBO1, RPA2, RPAIN, RPE, RPL10, RPL13, RPL17, RPL19, RPL21, RPL22L1, RPL23, RPL23A, RPL24, RPL26, RPL28, RPL34, RPL35, RPL35A, RPL36, RPL36A, RPL37, RPL37A, RPL4, RPL6, RPL7A, RPL8, RPL9, RPLP0, RPLP2, RPN2, RPRD1A, RPS11, RPS14, RPS15A, RPS16, RPS19, RPS25, RPS28, RPS3A, RPS5, RPS6, RPS6KA3, RPS6KA4, RPS8, RRAS, RRBP1, RRP12, RRP1B, RRP8, RSAD1, RTCA, RTN2, RUFY2, RUFY3, RUVBL2, RWDD1, S100A10, S100A11, S100A13, S100A16, S100A6, SAA4, SACK1B, SAFB2, SAMD4A, SAMD4B, SAMHD1, SAR1A, SARS2, SATB2, SBF1, SBF2, SBSN, SCAF4, SCAMP2, SCD5, SCP2, SCRN2, SDC1, SDC4, SDCBP, SDS, SDSL, SEC14L1, SEC22B, SEC24A, SEC24B, SEC24C, SEC61B, SEPHS1, SEPTIN6, SERPINB1, SERPINB8, SERPINE1, SERPINE2, SERPINF1, SERPINH1, SESN2, SF1, SF3B4, SFN, SFRP1, SFXN3, SGCZ, SGPP1, SH3BGRL3, SH3BP5L, SH3GL1, SHC1, SHMT1, SHOC2, SIL1, SIPA1L1, SIRT1, SKP1, SLAIN2, SLC17A5, SLC1A4, SLC1A5, SLC25A11, SLC25A12, SLC25A20, SLC25A3, SLC25A6, SLC35B2, SLC38A10, SLC38A2, SLC44A2, SLC4A1AP, SLC4A4, SLC61A1, SLC75A1, SLFN5, SMAD5, SMAP2, SMARCA4, SMARCC1, SMG1, SMIM15, SMN1, SMPD4, SMS, SMURF2, SNCA, SNRPA1, SNRPE, SNTB1, SNTB2, SNTG2, SNU13, SNUPN, SNX21, SOAT1, SOD1, SOD2, SOD3, SORBS3, SORCS2, SOWAHC, SPAG5, SPARC, SPAST, SPATA22, SPC24, SPC25, SPCS1, SPCS3, SPECC1, SPINK5, SPIRE1, SPP2, SPR, SPTBN2, SQSTM1, SRC, SREK1, SRGN, SRP9, SRPK1, SRPK2, SRPX, SRR, SRSF10, SRSF2, SRSF6, SS18, SSB, SSR3, STAT5B, STBD1, STIM1, STING1, STIP1, STK10, STK17B, STK24, STK4, STMN1, STMN2, STRN3, STT3A, STX2, STXBP5, SUB1, SUGP2, SUMF1, SUN2, SUPT4H1, SUPT6H, SURF1, SURF4, SURF6, SVEP1, SYNE3, SYNJ2BP, SYT8, SZRD1, TAF15, TAF7, TAGLN2, TAGLN3, TALDO1, TAP1, TAPBPL, TARS1, TARS2, TATDN1, TAX1BP3, TBC1D23, TBCB, TBCEL, TBCK, TBL1XR1, TBL3, TCF4, TCOF1, TEAD1, TERB1, TEX10, TEX12, TFAM, TFB1M, TFCP2, TFIP11, TFPI, TFPI2, TG, TGFB1, TGFB1I1, TGFB2, TGFBI, THBS1, THBS2, THBS3, THBS4, THOC3, THOP1, THRAP3, THY1, TIGAR, TIMM10, TIMM21, TIMM29, TIMM8B, TIMP1, TIMP2, TIMP3, TIPRL, TMA7, TMBIM1, TMCO1, TMEM106B, TMEM109, TMEM11, TMEM126A, TMEM181, TMEM205, TMEM209, TMEM230, TMEM245, TMEM259, TMEM59, TMEM65, TMF1, TMPO, TMSB4X, TMT1A, TMX1, TMX4, TNC, TNFRSF11B, TNPO2, TNS1, TOLLIP, TOM1L2, TOMM40, TP53BP1, TP53I3, TPM1, TPM2, TPM3, TPMT, TPP1, TPST1, TPST2, TPT1, TRA2A, TRA2B, TRAPPC12, TRAPPC13, TRAPPC2B, TRAPPC9, TRIM16, TRIM21, TRIM22, TRIM23, TRIP4, TRMT1, TRPC1, TRPC6, TRPM4, TRPV1, TRUB1, TSC2, TSC22D1, TSC22D2, TSPAN11, TSPAN6, TSPO, TSPYL1, TSSC4, TSSK4, TTC21B, TTI2, TTN, TTYH3, TUBA1C, TUBA4A, TUBAL3, TUBB2A, TUBB3, TUBGCP2, TUBGCP3, TULP4, TWF1, TWF2, TXLNA, TXN, TXN2, TXNIP, TXNL4A, UAP1L1, UBA2, UBALD1, UBAP2, UBE2H, UBE2J1, UBE2M, UBE2Q1, UBE3C, UBL4A, UBQLN1, UBQLN4, UBR1, UBR2, UBR7, UFSP2, UGGT2, ULK4, UNC119B, UQCC1, UQCRB, UQCRH, URI1, USF3, USP10, USP24, USP39, USP47, UTY, UVRAG, VAC14, VANGL1, VASN, VCAN, VDAC2, VDAC3, VKORC1, VMA21, VMA22, VNN1, VNN2, VPS13C, VPS16, VPS26B, VPS29, VPS35L, VPS39, VPS41, VPS4A, VPS50, VPS53, VRK1, VWA5A, VWA8, VWF, WASHC4, WASHC5, WBP11, WDFY2, WDR12, WDR20, WDR24, WDR4, WDR48, WNK1, WNT16, WNT5A, WNT5B, WTAP, XPNPEP3, XPO4, XRCC4, XRCC6, XRN2, XYLT1, YARS2, YES1, YIF1B, YIPF3, YIPF6, YME1L1, YWHAG, YWHAH, YWHAQ, ZBTB7A, ZC3H14, ZC3H7A, ZC3HAV1, ZDHHC5, ZFP36L2, ZFR, ZFYVE1, ZFYVE19, ZMIZ1, ZMYM2, ZMYM3, ZMYND8, ZNF148, ZNF326, ZNF428, ZNF512, ZNF512B, ZNFX1, ZZEF1
Column: Supplementary_Data4.xlsx-DPSCEXOvsDPSC-Unnamed_5
Caption: the vesicles isolated from the culture supernatant of the DPSCs exhibited a spherical morphology (**Fig. S1A**)

Paper: PMC9662140
